Source: Rummagene, which extracts columns of genes from supplementary tables. Genes are given as human symbols even where the study used another organism, and not in the table's order.

Genes (20): JAK2, STAT3, PTPN11, EGFR, CREBBP, SRC, TNF, PIK3CA, EP300, JUN, MAPK3, ESR2, ESR1, CASP3, STAT1, HDAC1, MAPK1, MAPK8, ERBB2, PLCG2
Column: 11064_2024_Article_4281.nxml-Table_2-Protein

Paper: PMC11625074
